Source: Rummagene, which extracts columns of genes from supplementary tables. Genes are given as human symbols even where the study used another organism, and not in the table's order.

Genes (5): CD7 CD19 KLRK1 MUC1 ERBB2
Column: fimmu-10-01205.nxml--Target
Caption: of these findings, the clinical translation of CAR-NK cells has witnessed significant interests (see **Table 1**)  Current clinical trials of CAR-NK cellsCD7CD19MUC1HER2NKG2D

Paper: PMC6554437
